Paper: PMC10353998 (part 3 of 25)
Gene lists read by software from the paper's tables and supplementary files (Rummagene). Names were converted to human gene symbols, whatever the organism studied; row order is not kept.

Column: 41467_2023_39965_MOESM7_ESM.xlsx-WTvsP633Lnuc_A5SS-_These_data_are_generated_using_rMATS_turbo_31_package_v4_1_1_with_default_statistics_and_column_naming_
Caption: to RBM20-WT iPSC-CMs, we employed rMATS33. We observed fewer differential splicing events in P633L-nuc (23**4**)  Supplementary Data 4
Genes (2246): FANCL, HDAC7, PRPSAP2, NCBP3, EIF3I, KRABD4, SH3BP1, CHTF18, EPS15L1, NACA, CHD3, SYVN1, SH3BP2, ZMYM1, ERBIN, FAABTP, ZNF596, BACE2, RETSAT, TCF3, SEPTIN10, COPA, AP5Z1, SURF2, TBC1D8, GOLGB1, ARMCX2, MST1, ACTR6, AHDC1, MAGI2, PSME1, SLC41A3, GPRASP1, STK11IP, DDX3X, FUZ, RAD21, HEY1, USP48, ACSF3, CACTIN, SP100, CEP170, PPIA, WDR18, MED22, CLK4, PRKCSH, CEP164, LRRC28, SLC38A9, MCRIP2, NONO, ANK3, MEN1, RAB17, NDUFS8, SH3TC2, RNASEK, SCN3A, PPP1R12A, RNF123, DDX56, TBCB, TBP, SOCS7, KPNA2, CHIC2, UPP1, SHKBP1, CNOT12, DDX5, DCUN1D4, PIMREG, STUB1, AFTPH, ODAD1, DNAAF8, MIB2, ZNF135, BTN2A2, ADCY7, EMC1, USP54, NAE1, MID1, SMARCB1, AKTIP, UBE2V1, WDR26, KLHDC4, MTAP, IQCJ-SCHIP1, HDAC9, ANKDD1A, NDUFS3, FAM111A, DBNL, IRF2BP2, MORN2, ZNF160, PHF12, NOP16, CACNA1G, ZNF30, PLEKHH1, TEX9, PARD3, RNF214, ADAMTS10, GALE, RBMS1, NFE2L2, KNSTRN, TAF1, CCNDBP1, CFAP251, NME3, PNISR, AKAP9, ALDH18A1, NCKAP1, TSTD2, CHD1L, CDV3, TRH, MITF, MAPKAPK5, TMEM161B, NDUFA13, RNPEP, XPO5, WDR46, MYO18A, NECAP2, MADD, KLHL24, TMF1, ARHGEF40, NDRG4, DAPK1, CDC42SE1, SS18L1, DLGAP4, CWC25, ZNF740, IFT140, CDIP1, MYL6B, DGKA, TM7SF2, OGFOD1, UNKL, C1orf35, MED15, TMEM94, PAFAH1B1, SMARCA1, ARL6IP4, FAM219B, CEMIP, RPUSD4, NAA10, SSH3, GGCX, CILK1, BGN, ANKZF1, ADCY9, THBS4, ZNF493, GARNL3, ZNF415, ADAMTS19, VPS8, PLD2, EIF1AD, CCHCR1, USP4, EPB41, KMT2A, BPHL, CBFB, LIN54, APTX, ULK3, EXOSC10, PVR, PHGDH, SEC23B, SAFB2, NCOA3, KCTD18, KIAA0319L, SF3B2, PPP2R2D, RALGAPA1, HSD17B7, SLC22A17, PTPRZ1, EEF1B2, PCK2, PGD, RIOK3, SIDT2, PTK2, RABGAP1, ACAA2, EFR3A, LAMTOR4, PRKRA, PFDN5, SSBP4, EPSTI1, SMG7, MIA2, GEMIN2, EIF4G1, ATP7A, TTC21A, ERC1, CDAN1, COPG1, SYNE2, POLM, SLC12A7, MCM8, COP1, PLXNB2, GRHPR, SREBF1, MRPL9, ISY1, YAP1, CASP3, ZNF559-ZNF177, QARS1, WIPI1, CLTCL1, AOC2, CENPC, IRF2, KHSRP, MTHFD2, NMT1, DMAC2L, NIT2, MGAT4B, JMJD8, MYO15B, CAPN3, TBCE, GLMP, POLG, STX10, IFI27L1, MTHFSD, WDR74, ECI1, TMED7, HIPK1, NUDT4, CTNS, CARD19, CD46, ZNF791, CLASRP, TTLL5, NHEJ1, IMPA2, PTPDC1, DRC9, TSEN15, PLK4, AARS1, BIRC5, MYL5, MIGA2, GSKIP, TMCO6, MFAP4, CPEB3, ETS2, CIBAR1, LRRCC1, NNT, SLC2A4, PFKM, METTL26, C12orf57, ACOX1, REPS1, TTLL4, CDKN1C, DHCR7, USP21, TDP1, RBCK1, ITPRID2, SMIM29, SLC44A3, MYO9A, MARK2, HSD17B12, CAMK2D, FXR2, GNPDA1, YDJC, RPSA, YWHAE, PREB, SERHL2, ZNF641, KDM5D, RAD54L, COPB2, TRAPPC2, IFTAP, TMEM106C, NAP1L1, KRABD3, MRPS11, PAK4, GATD1, ETF1, ZDHHC14, CNKSR1, FBXL19, MGLL, LRBA, PLPP5, HPS1, SPECC1, DMPK, DAB2, STAT3, TMEM33, ZFAND1, ACO2, ZNF649, BACC1, KLF7, PCBP4, OBSL1, NFS1, ANGPT1, CXXC1, ZNF484, PTK7, ADAMTS18, SRSF5, POPDC3, RBMS2, MFF, PON2, RPAIN, DEDD, MAP3K4, CNOT4, P4HA2, AREL1, DNAJC11, MAP4K4, SCN8A, PIGH, TACC2, GMPR2, MUS81, CSTF1, COPB1, CASK, G3BP1, PLEKHB2, PPIF, PKD1, RBM3, DNAAF11, COG4, AUTS2, UMPS, GNL3, CYTH3, HSD3B7, LRCH3, NUCB2, TMEM175, PIGT, NUBP2, ARHGAP11A, INTS10, MAN2A2, SEC61A1, RPS15A, CNOT1, CNN2, COMMD6, THOC1, TNNT2, DNHD1, CDK18, PHOSPHO2, SLC50A1, BAZ2A, PLCB2, NME4, POMT2, ELAC2, ZNF544, POLR2I, SPIDR, MINDY2, VRK3, DDX19A, STARD3, SUOX, CIC, SDR39U1, TTC8, KMT2C, NEK11, FASTKD4, CYP46A1, RASA4, WDR73, EXOC3, GTF3C1, PIH1D1, PDCD2L, LARP7, PPIE, SORBS1, POLR2E, SEMA3B, FOXN3, IQCB1, GLA, TRAPPC11, TANC2, MRNIP, FAM234A, ZDBF2, NOAZFP, MON2, IQCC, TSPAN17, FAHD2A, UBE4A, FANCA, SMUG1, STARD10, GAA, ZNF692, DHRS12, TCF7, HADHA, MRPL11, KIZ, ZWINT, ZHX3, SIPA1L2, SELENBP1, WHR1, PROM2, HNRNPH1, CLDN12, SUMF2, DENND10, DGLUCY, B3GALNT1, BCO2, HSPB7, ZNF610, SS18, CLPX, RFX5, SZT2, TMEM176A, ACAD9, MSANTD2, WDR90, CNTROB, COMMD4, KIF2A, ZMAT2, THAP5, UBE2N, RRM2, B4GALT4, ARIH2, HDAC6, PAQR6, PPFIBP1, FAT1, CLTC, ATP5MF, MTRR, DOC2A, FIG4, SLC26A6, STARD5, CARM1, TNS2, CYBC1, ZNF410, ZNF652, INO80B, FIBP, ANXA4, CSAD, ATP13A2, TAF1D, RABGAP1L, PTGES3L-AARSD1, SHF, HNRNPA2B1, CGRRF1, GMIP, ABR, TATDN1, TAF15, HPS5, GON4L, ENTR1, COQ6, PARP14, CDK11A, SVIL, TRPM3, PHYHD1, BCLAF3, NELFCD, PCYT2, KMT2D, CCDC24, TRPM7, SSR2, CHMP4A, ATP7B, NAA40, FIGNL1, ERCC3, ATP8B3, LMLN, CDK5RAP3, SYNPO2, MBD4, AKR1E2, NDUFB10, TMEM67, PEX1, MLX, PTBP2, CD82, AAAS, RAB10, UNC45B, R3HDM1, BICD1, BBX, FHIP1B, GARS1, MKS1, ATP5MG, EMC4, GPRC5C, PTPN13, TRERF1, TTF2, MPHOSPH9, EOLA2, ZZEF1, NCKIPSD, EPC1, CTSF, MFN2, HECTD4, TM2D3, ALG1, ALG6, CARD8, DNM1, NABP1, KANK2, CD4, KLC1, POFUT2, BCL3, RHOT2, TRO, DDX41, JTB, RMND1, PSEN1, SKP1, ZNF37A, GTF3C4, RPL19, SPATA6L, TTLL3, HNRNPH3, MCMBP, CNOT6, C8orf76, MRRF, BRWD1, PROSER3, CLDND1, MTO1, FSD1, CCNQ, DAP3, CANX, RPS2, PAXBP1, RBBP5, BDH2, NME6, TMUB2, ZNF35, KANSL2, CCDC57, NTAN1, EHMT2, ZFP90, USB1, ELP1, ZNF229, ARIH1, EIF3G, RNF31, ERI2, PNPO, FLOT1, MAU2, RPL7L1, ACSF2, SPAG16, TRPC4, DEF8, CARS1, CLEC16A, LZTR1, PPP4C, SMC6, MOCS2, ASAP3, PSMC6, FKTN, DDX55, BEND7, BLTP1, NOL3, MICALL1, RBM5, EYA4, DDX47, MDH2, C6orf136, ACAA1, GORASP2, RREB1, MPI, LYN, VCF2, FTSJ3, E2F4, CEP131, BIVM, NBPF9, VTI1B, ADD1, DCAF11, PAN2, MAPK8IP3, RPL17, ZNF461, KRAS, CEP295, CCDC200, CAPN2, SYNE1, PBRM1, DPAGT1, IGF2BP2, HYI, ALKBH6, PHB2, UNC5D, PCSK6, IMMT, SACM1L, BAX, SEPTIN4, CIAPIN1, SH2B1, TRMT2B, DCAF8, NUDT16L1, ST3GAL3, FGFR2, CACNA1D, UBE2H, ABCG1, DMAC2, LIN37, AEBP1, ZNF696, DNAH11, RALGDS, SMCO1, BECN1, GCDH, NRP1, PNPLA8, PLCE1, RRM1, ATP2C1, IVD, SNX14, SAAL1, BUD23, HECTD3, IMP4, DYNC1H1, ANAPC4, NXPE3, OSBPL3, SPG7, DNAJC19, SGTA, UBTF, CLCC1, PRPS2, SSBP1, CD151, RPUSD3, LONP1, SDAD1, ZNF821, PARP6, PITRM1, TRAF4, IKZF2, ZSCAN26, IMPDH1, TUBGCP4, RPP21, NTMT1, OSGEPL1, ATG9A, PELP1, TTC23L, LRSAM1, CBLB, ZNF283, GSTCD, NPEPPS, ITGA7, PRPF40A, SLC5A9, ST7, CCDC120, SYNJ2, SLC4A7, NPRL2, CLMN, NEK9, SUCLG1, CCDC78, ZNF561, IFT81, CLIP2, WDR35, RABGGTB, ACTB, ZNF232, SAT2, FBXO44, ATP11B, CPT1C, EMP3, ALG13, ZNF195, UBE2J2, CUTA, AGBL5, NR1H4, SLMAP, P4HTM, TAFAZZIN, ECHDC1, MDK, FOXP1, SLC37A4, SH3YL1, FKBP5, HDAC10, SLC29A3, HM13, ANAPC5, DNAAF3, APBA2, PACRGL, STAT6, TRMT6, PRKD2, TRIO, STK25, SLC39A11, TOMM5, NAB1, TMEM169, DNAJC7, UTY, TUBGCP6, HMG20A, ATP6AP1, TMIGD2, VAMP7, PACS2, TMEM134, MAT2B, CCDC136, TRA2A, ZNF180, UBE2T, TSPAN4, ZKSCAN8, USP9X, PNCK, RWDD3, CAMK2G, FCF1, PCM1, ANXA5, PRDX1, TOP3B, SNRNP70, MAD2L2, EXOG, ZBTB44, SCAPER, UBE3D, OTUD5, CALD1, HFM1, PPP4R3A, TEK, LCA5, UBE3A, CDK5RAP2, DHX38, PSMD4, PLXNB1, SEMA4G, MCTS1, HPS4, PPARGC1A, TPRKB, CNOT6L, SF3B1, FLOT2, MSH5, HYOU1, PRRT2, NBPF26, TUBG1, CFL2, ASCC2, ADARB1, MAP3K12, OS9, SLU7, POR, ABRAXAS1, KBTBD2, KTN1, FGF8, FPGT, FES, MAPRE3, SMARCD3, TENT4B, ZNF688, RNF187, ACTR1B, VPS29, ENTPD4, CLINT1, CPNE1, DVL2, ZMYND8, CYB561A3, GPR162, TECPR1, CCDC7, OGFOD2, CDK16, CLCN6, CDK10, PLAGL1, EGFLAM, ZSWIM8, TRAIP, DLG1, KRTCAP2, BTAF1, TM6SF1, HNRNPA1, ZNF148, DVL1, FZR1, TMEM258, GSTZ1, TLN2, EIF3L, FDXR, TYW5, LTBP1, PHACTR4, PRMT5, RSKR, PARP1, SMARCC2, RNF25, NDUFS1, GIT2, TTC14, TESC, AFAP1L2, SPATA6, IL4I1, NT5C3B, CHD8, NPC2, KIAA1191, ADAMTSL5, EPOR, GPAA1, ITGA3, COL16A1, SSX2IP, DLG2, PYROXD2, RNF126, RPL7A, SLC11A2, TRIM16, INSIG2, CLPTM1, SGCE, ASAH1, RAB15, ABCB8, ITPR1, KDM2A, PEX5, RWDD2B, PCDH18, IGSF11, UBR3, POMGNT1, ZNF711, CPSF3, TRAPPC6B, GORASP1, CDC42SE2, POLD3, CLN3, ADSL, NLE1, RRAS2, TGFBI, TAF6, ROBO1, CIRBP, DUS1L, PLD3, STK38L, CLN8, EEF1D, PLEKHH3, CTSL, SCAMP3, ING5, ADGRB2, NMRAL1, MORC2, OSBPL5, ZBED11, BCAP31, SNAPC5, GBF1, IP6K2, FLNB, BABAM1, RRBP1, GADD45B, TLE2, RDH13, CTNNB1, CLCN5, KIF21A, TM2D2, BRPF1, FAAP100, ZNF592, KIFBP, GABBR1, MAPK10, PARP9, TFDP1, TACC1, LMNA, FBLIM1, BZW2, C22orf15, ZNF846, RNF146, GUK1, TVP23C, FASTK, IRAK4, SOX6, PTGS1, UFD1, PRDM10, PHC3, HNRNPC, RPL6, NPIPB5, ZNF266, FLACC1, UBE2I, R3HDM4, MIER1, ARHGDIA, UPF1, NDUFAF6, SCRIB, RINT1, TGFBR3, MRPS2, HGS, PPP1CA, AMHR2, THUMPD2, MYL4, ELP6, ZNF398, ITFG2, SEC31A, ATAD2, TMC4, RRAGB, LARS1, RAI14, TSLIG1, NEDD8, ADAM9, HNRNPA3, THOC5, GLOD4, RNF38, ALG11, COX4I1, IFT22, DHPS, MTF2, DPP7, NOSIP, RNASET2, CENATAC, RB1CC1, PTPRU, PPP1R9A, BCL9, RNF220, LAMA4, POPDC2, LPIN3, MYCBP2, WBP2, DDX51, NEDD1, PIDD1, ABHD11, MMS19, QTRT2, RFNG, BOC, ALMS1, PPP1CC, POLL, CDC37, IMPDH2, TMEM208, TEAD2, CCNG1, DEDD2, TRAPPC6A, COMMD2, INPP5B, C12orf43, PBX4, FERMT1, TCF7L2, COXFA4L2, TNNI1, PABPC4, ESPL1, NADSYN1, EIF3CL, NAT9, U2AF1L4, KIF22, TIA1, SEMA4B, CLEC2D, ALS2CL, GPI, PILRB, ZNF418, ARPC1B, TSC2, FBXO3, SEPTIN7, SYNCRIP, ELMO2, NADK, TNRC6C, PLPPR2, FAM219A, ZNF235, ENO3, ZNF674, MEF2C, DEPDC5, ZNF207, NKIRAS2, RPE, CCDC88A, LIAS, TCTN1, IREB2, TSC1, SLC25A1, BRSK1, RIT1, PTCH1, CCDC191, BAIAP2, WIPI2, IFT172, LMO3, ROGDI, LNPK, STAG3, CENPX, MAN1B1, EWSR1, EFEMP2, EFCAB14, NTAQ1, SKIL, ZNF66, APLF, ZNF382, STK16, ZNF862, SESTD1, TMEM170A, SRRT, CEP63, FCSK, WTAP, FRMD5, HERC1, WDR91, OGFOD3, NSD3, SLC67A2, INPP5F, ATAD2B, SERF2, PMS1, MTIF2, POLD1, TMEM98, MTRF1L, SELENOW, ATR, BSCL2, OBSCN, GLTP, TRAPPC14, ITGB1BP1, SKP2, PECR, TAX1BP1, SGCA, NKAPD1, AP1G2, CSNK2A1, SNX11, RSL24D1, TNNT1, MYL6, TLE3, GTF2A1L, SIGMAR1, FXYD6, TCEAL1, ATRIP, DCTN2, ASPSCR1, SLC9A6, NDRG2, RARB, NCK1, DLK2, DMAP1, ATP5F1A, SAMD11, NDUFAF7, RPL41, IL32, RPLP0, CIT, SIKE1, DPH2, USF1, ZMYM3, MYD88, NOB1, MED12, MTMR1, POLR1B, SIRAL1, ATF7, FDPS, SIRT5, NPHP1, KAT6B, POP5, STK36, UBAP2L, KREMEN1, INPP4A, MXI1, HSF1, MUTYH, MRTFA, GEMIN8, CEP78, UBE3B, MRPL24, SPACA6, NFIB, OTULIN, EIF4B, CPS1, SUMO3, TMEM245, UROD, IWS1, SLC52A2, LCMT1, LETMD1, C2orf92, KCNAB2, RMND5B, GAPVD1, POLR3H, FKBP1B, METTL8, RPS6KB2, REX1BD, IRF9, ANKRD42, RPL28, DUS4L-BCAP29, SULT1A1, FXYD5, ZNF664, YBX3, TRRAP, TLL1, HADH, PDXK, MAP3K9, ZNF384, KIFC3, IFT56, EPB41L4A, KALRN, ZNF276, HSPA9, AKAP8L, DDX46, ZNF621, RPS20, CES2, AKR1B1, PLRG1, PDE4DIP, LRRC75B, LGI1, CEP95, YY1AP1, CNBP, PRMT1, TXNDC17, ABHD17A, CENPN, FBXW5, RAP1B, THOC6, MCM4, DAG1, ODF2, AGL, TFG, DCTD, ITGB1, DRG2, MAEA, RMP64, COMMD10, SNRPN, LGALS3BP, HSD11B1L, POLR2F, RHOC, TRPT1, RPS24, ZC3H14, IDH3A, PUS7, PRKAG1, FAXDC2, CLK3, PTPN4, PPP2R2A, GPRASP3, HNRNPU, FAM149B1, MAPK3, POMT1, FECH, KLHDC1, TMEM177, RPS19, PARN, ARHGAP26, TOM1, EIF3E, FBXO9, TRMT1, TTC31, MRPL43, DECR2, ANAPC15, PIGA, MYO19, HNRNPAB, NUMA1, ALDH7A1, TASP1, NELFE, CRELD1, PLSCR3, PARL, MTCH1, CERS2, FAM184A, SNX15, CEP120, EZH2, SCRN2, RSRC1, IKBKB, DENND4A, CDK20, NDUFV1, PCNT, FARSA, CDRT15, KIAA0586, MDM2, AIRIM, RPS12, ACTG2, COX7C, RAP1GDS1, KPNA6, TLE1, SLC25A14, HAUS1, HMGA1, SAE1, USP5, PLIN3, ARMC10, DPY30, CEP41, HSPB1, LOXL1, RBM10, ZNF695, GADD45A, SLC12A4, RSRC2, TPP2, ELF3, PHC1, PSMA4, NUP42, SEC11C, NR3C1, RPL21, CLN6, DPH1, TRPM4, HEXA, TBCD, GET1, LAS1L, ZNF3, POLE, TNNI3, METTL4, SYTL3, TPCN1, MALT1, PRP4K, EML2, MAP3K13, CFAP410, SHPRH, PAIP1, NUDT1, NAA16, TMX1, SETD2, SPATA7, RAD52, HEMK1, ERAL1, SCFD1, TMEM150A, GOLGA3, SLC25A37, ERICH1, ZNF707, ZNF383, FANCI, WBP1, UNC45A, JPT1, ZNF230, ACHE, EVC2, SEPTIN2, CELF2, INTS1, CPEB2, NUP35, TP53BP1, RCHY1, ADAMTS13, RPS16, ADAMTS6, STRADA, NBPF12, SEPTIN9, BANP, HMGN2, ADAR, IFI35, IDH3B, AQR, RFC5, DAPK2, TGFB1, STX16, TDRKH, U2SURP, NAPRT, N4BP2L2, FAM171A2, ZIK1, ATP5PO, SNX17, KDM5B, ACTL6A, RNF170, KLHL17, TSEN34, NT5DC2, PDPN, POLG2, FASTKD2, TOX4, GART, PTGES3, ZNF827, EOLA1, ARHGEF9, DHDDS, FAN1, SASH1, EPS8L2, PCNX1, ZFAND4, PHKG2, COA1, RAD9B, NIT1, PDGFRB, ITCH, CSPP1, TP53I3, SLC25A19, NCDN, PNPLA6, RNF185, PAXIP1, MYL7, TRIM45, CCDC66, CUL2, GAPDH, MARS1, RPL13A, HSCB, USP7, BCL7A, SRSF11, ANKHD1, TCF4, FBXL2, ERCC8, BCAS3, PML, NEK3, TOP3A, DLST, CHD9, MATCAP1, THBS3, ENSA, MKNK1, GPSM2, MLF1, SRRM1, PCMT1, FAM91A1, NT5M, TPM1, L3MBTL1, VEGFA, TMBIM6, PUM1, ASIC1, RTN2, NCOA2, SPATA18, UGGT1, DCC, CACNA1C, BRD8, ANKMY1, CBX1, CLCN2, WNK1, NFATC4, WDR19, LTBP2, EPB41L3, ZGPAT, LDAH, DTYMK, ATOSA, NARF, LGMN, PHF1, WDR4, MAP4, XBP1, EPB41L2, CENPT, CARF, PRPF39, RPS3, TAMALIN, INTS14, PSMC3IP, EIF2B5, CSPG5, CSF2RA, MAP3K3, DAB1, SYTL2, NOP56, DNAJC16, ADD3, PLK3, CPT2, FLNA, GDNF, FAM193A, DRP2, MPRIP, SH3GLB1, ZNF559, CCDC159, ITSN1, DET1, HMBS, PTCD2, GYG1, FAM185A, WDR47, CYTH2, PPFIA1, ITPA, NRXN1, TMEM9, TTC19, RCC1, CASP8, MCOLN3, TOP6BL, UGP2, PLOD3, GFAP, HMGN3, TMEM68, DNAJC27, LDB1, GSTK1, HDHD2, CENPK, NTHL1, BCR, LCOR, MLF2, AGER, ZSCAN25, SMARCA4, ZNF528, UTP4, MRPL55, AIFM1, SLC35A2, SCN3B, SLTM, CLSTN1, SMARCD2, EZH1, ADAM11, APEX1, EIF3F, PIGG, DENND5A, PHLDB1, ATXN2, DGCR8, PSMD11, SLC35A3, DNAH14, CCNT2, CUL4A, SUN2, MTERF1, FAM47E, SMC4, ZNF527, SETD5, KHDRBS1, VMA12, PCID2, TIMM50, POGLUT1, TIRAP, RAPGEF2, MLH1, PPT1, ARMCX4, STARD9, GANAB, ENGASE, ZNF33A, CTIF, CEP104, CCNL1, FBRSL1, DPP3, ASH1L, MICAL2, ST3GAL4, TRMT10B, CERS5, PFKFB4, CTBP1, DOCK7, SGO1, CYB561D2, MATR3, STOX1, EFCAB13, MGST1, RABL2B, TALDO1, PEX19, EXD3, VPS28, TCF25, FNTA, ST6GALNAC6, ART5, RPL30, PCMTD1, NECAB3, CREB3L4, TBK1, HSD17B4, RPL15, TCIRG1, PANK2, FAR1, TCEAL4, SMG9, DENND4C, AP3S2, PSMD6, NME7, CERT1, TRMT11, MPP2, PARP2, UBXN1, DNAJC13, KLHDC8B, POLI, EEF1A1, VARS1, KDM5C, NFKBIL1, RABGGTA, ZCWPW1, TXNRD1, CPLX2, CS, CHMP1A, SPINT1, NFATC1, INTS6L, AGPAT1, ARHGAP27, ADAM32, CTSD, YPEL5, TSR1, POLR2G, ENPP2, EEF1G, SSR3, PMPCB, APLP2, ZFYVE26, PHB1, COX7A2, RNF144A, WWC1, ADNP2, NRP2, PYROXD1, ERMAP, PABPC1, ACTC1, NIPAL1, SELENOF, ZNF598, MOSPD1, NCAPG, APRT, KLHL36, AKR1A1, TRIP12, GNAS, SYNGR1, RAD51, PHF5A, RAD9A, PCDH7, COQ8B, VCPKMT, PRC1, CHCHD7, COQ7, SEC14L2, CYREN, MGA, LINS1, BZW1, FBXO38, ALDH3A2, TMEM126B, NRG4, NETO2, AP1G1, KAT6A, PQBP1, FGFR1, GSK3A, IRF3, ARMH3, PRMT7, MAPK12, WASHC4, CCNB1IP1, LMBR1, HELZ, PGAP2, GOSR1, USP37, ZFP30, DNAJC17, LCLAT1, PCYT1A, WT1, SLIRP, GTF2H2C, ADH5, VCL, AURKB, PEA15, TSPAN32, NVL, DMKN, C19orf47, CHRM2, RABL2A, ADPRM, NEBL, NT5C2, CHD4, BLVRB, ANXA2, GSDMB, PPP1R7, ZNF7, RAB3IP, CDS2, DLG4, ZBTB35, HTR7, VPS52, ENOSF1, PDCD6, USP8, BIRC6, AURKA, TTLL1, SLC36A4, MRPL21, GCNT2, SLC25A22, SNRPA, SH3D19, HEXD, PTOV1, NOLC1, NT5C, MRPL38, ADAM19, AP4M1, EIF3K, PIN1, TMEM230, UBN1, EIF2D, SF1, SDCBP, MGME1, DNAJC24, CALM2, EXOSC1, DHFR2, RSRP1, VAMP4, SNF8, AFDN, CORO6, HOOK2, ARFGAP2, NUDT12, ZCCHC17, PSMA7, POLR1C, PIGN, FGFR4, TMTC4, KIT, LSS, AKT2, IFT52, INTS11, LDB2, EML6, NR1H2, SPTAN1, ZC3H11A, QPRT, DBN1, SLC25A3, H2AZ1, CACNA1A, DIMT1, EEF1AKMT2, SH3RF2, PPIH, HUWE1, NUB1, GNL3L, ARHGAP22, NGLY1, DBF4, TWNK, FBXL12, DPP4, SLX9, MYH7B, CAST, TADA2A, ERBB2, STARD4, ISYNA1, PHRF1, SPATA20, GABPB1, FKBP10, TRAPPC4, AGK, CTDSP2, MOGS, CAPS2, OSBPL9, GPR107, PFKP, LRP1, ECT2, NCOR1, IDUA, TMEM218, MTA3, RPS11, YJU2B, PRKAR1A, OPA1, INTS2, FPGS, CIZ1, ACOX2, PPP2R3C, FRMD6, UBQLN1, MYO7A, ILKAP, VPS50, HDLBP, CHD2, GMPPB, C18orf54, ALG9, SETDB1, FOCAD, WWC2, PLCD1, METTL23, NDRG1, HPS3, NMD3, IL6ST, SYMPK, GDAP1, BPTF, ZNF879, NPM1, LRRC49, HLCS, ARFIP2, RAB34, ING4, BBS2, RANBP3, DIS3L2, COL27A1, SGCB, SIRPA, AMPD2, PHC2, MFSD11, U2AF2, CTSH, KDM6A, ALDOA, RPS3A, TRIM24, SEC14L1, DNAI4, DBNDD2, ZFPL1, RAD51C, CHID1, POP4, HTT, UQCRH, SPIN3, NAA38, MZF1, NEIL2, EIF4G2, SFSWAP, XPO1, CCDC14, RBIS, DCUN1D1, MYRF, ZNF761, MRPL28, ATXN2L, PGM3, BCL2L11, PPP6R3, ADGRA3, TRMT9B, MIGA1, SRSF7, MTX1, ABCC6, RPS8, LCORL, MBD1, MB, CA14, USP32, SCAF8, CENPH, ADISSP, TF, AFF2, ZNF302, COL2A1, AASS, COBLL1, CABIN1, RPUSD1, ANKMY2, IL17RC, THRB, PLEKHB1, UBR1, TFRC, GOSR2, NDUFB8, XPNPEP1, RPS25, SLC7A7, NOL8, RO60, ATG4D, ZNF552, NPLOC4, FAM227A, GGA1, HAUS4, DST, HEATR6, RPL35A, ANKRD13B, SCARB2, AFMID, CPSF7, MERTK, GIGYF1, ZDHHC3, STRN4, OPN3, FIP1L1, CUL7, TMEM87A, CNOT8, NDUFA5, HTRA2, DDX1, ZNF112, RDH11, ARHGAP19, NUP98, SOX5, IGHMBP2, NEURL4, TANGO2, TXNDC9, ZNF185, COPS3, HP1BP3, C5orf22, SDHC, PRRC2C, COPS6, TSN, TRIT1, ZC3HAV1, ZMYM2, MTMR2, G3BP2, OSBPL1A, MRPL52, UFM1, TMTC3, EHMT1, KAT2A, ADAM17, PDZD4, DLAT, ZNF341, MRTFB, NDUFA10, ANKRD12, HLA-A, HAUS5, AFG2B, ROCK2, ELMOD3, SMARCE1, SND1, MVD, MSTO1, NFAT5, NCOR2, NAALAD2, QTGAL, ZMYM5, SHMT2, ASB16, AACS, MINK1, PKM, PTBP3, THOC2, MYL3, CIAO3, PDXDC1, DVL3, TRIM6, BRCA1, SORBS2, NAA60, EEF2K, ZNF202, IFI6, MTARC1, OSGEP, SUV39H2, ZNF280D, PNPT1, RACK1, SPEG, NBPF20, NDUFV2, NDUFS2, TSFM, GCFC2, DENND2C, EXOSC2, ZDHHC4, EOGT, NEMP1, NOL6, CYB5R5, TTPAL, POLR2J3, DPM1, DGKZ, LIG3, ELP4, FBL, HMGN1, EFTUD2, NBPF3, HUS1, LIG1, PTK2B, CSNK2B, PLEKHH2, GPR108, WDR83, GGA2, BCS1L, SGK2, CHUK, INPP5K, RPL3, SMPD1, DHX57, NUCB1, PLEC, RAD51AP1, BCAR1, ATP6AP2, TARBP2, INPP5J, DISC1, RGS9, STAT2, DNMT1, SRSF1, PIN4, UBR5, ENTPD5, RAD50, ABCD4, OCIAD1, CTNND1, CSNK1G2, ANGEL2, DALRD3, MBD5, LARP1, INTS8, WRAP53, CTSA, ZDHHC23, STK40, PCGF2, RPL10A, KAT14, LMF1, REEP1, E2F8, NLN
